Gene lists read by software from the paper's tables and supplementary files (Rummagene). Names were converted to human gene symbols, whatever the organism studied; row order is not kept.

Genes (93): FANCF, HBD, ARHGEF1, NR3C1, PNP, EIF2B2, HPRT1, GATA1, PRF1, GPRC5A, AK1, FBLN1, IL12RB1, MPIG6B, BTK, COL4A1, ABCG5, GDF15, CACNA1S, ERG, FLT4, ENO1, EPM2A, CBLB, FTL, G6PC3, FAAP24, PFKM, CXCR4, HK2, NHP2, FGA, BPGM, MTHFD1, PHF6, HEXB, NMD3, ANGPTL3, CIITA, GNPTG, CREB3L3, GLA, BCOR, ALG2, CDAN1, LZTR1, GSTT1, ASXL1, DIS3, EFL1, PCBP1, ACSL6, JAGN1, LCN2, PIK3CA, CFHR3, IDH2, F2RL3, HABP2, HRG, CLN8, NF1, MYBL2, ALAS2, CYB5R4, ITGA2, OTULIN, CD40, LRBA, MLLT10, BLOC1S3, ADD1, CYP4F2, MDM4, KLHL6, ATRX, F10, DOCK8, IL6, NT5C3A, MASTL, PDGFRA, CEBPE, KCNN4, NAGLU, PLEKHM1, APOA5, DDOST, CTCF, PIGA, PRPF8, LIPI, LAMA3
Column: sj-docx-1-tah-10.1177_20406207221134409.docx-0-ABCA1
Caption: sj-docx-1-tah-10.1177_20406207221134409 – Supplemental material for Association between haploidentical hematopoietic stem cell transplantation combined with an umbilical cord blood unit and graft-versus-host disease in pediatric patients with acquired severe aplastic anemia  Click here for additional data file

Genes (93): NFE2, F11, MBL2, FTMT, JAK1, ESCO2, EPO, PCCA, GATA2, MTHFR, GDF2, BLOC1S6, GLB1, POMP, CTLA4, ITGA2B, KLKB1, APOB, NLRC3, DKC1, CD40LG, PHKA1, ATG2B, CREBBP, PRPS1, CLPB, EGF, LCT, IL6ST, AK2, BUB1B, ARHGEF6, F3, IL16, NBEAL2, CISD2, EIF2B3, G6PD, GPX1, LAMB4, COQ2, MYC, DPM1, KDM6A, FBP1, GTPBP4, HBE1, FANCG, ENO3, NME1, ADPGK, PDGFRB, IDS, ABCG8, PIGB, HK3, MLPH, MPL, HAMP, FGB, P2RX1, CYP7B1, MAD2L2, CBLIF, CXXC4, HPS1, BRAF, CALR, NR3C2, BCORL1, HSCB, LRP5, B2M, HFE, PLG, ALG6, MECOM, CYBB, PIK3CD, ANK1, FADD, PRKACG, DDX11, CENPS, LLGL2, PFKP, NTRK3, FLVCR1, CDC14A, GP1BA, ALB, CFHR4, ACTN1
Column: sj-docx-1-tah-10.1177_20406207221134409.docx-0-ABCB10

Genes (93): FBP2, DRG1, MYD88, CYBRD1, CLCN7, HPS3, EP300, MEFV, ABL1, IL1A, KEL, AK3, LRRC8A, EPOR, IL7R, NRAS, CD46, GAA, ETNK1, KMT2A, PRKAG2, MTR, PLGLB1, GP1BB, HMBS, BCR, B4GALT1, GATA3, DAPK1, HAO1, IFNG, ATM, NLRC4, DMTN, FANCI, EGLN1, ACVR1, FUCA1, APOE, ALDH2, ARNT, PHKA2, JAK2, CTNNA1, AEBP2, CARD11, MAGT1, PIK3R1, P2RY12, LAMP2, MMAA, CDIN1, PSAP, MPO, F5, CENPX, F12, GLRX5, CDC42, HBG1, MCFD2, GUSB, NFKB1, PCCB, CBS, FGFR1, CFHR5, PEX1, NBN, CORO1A, ANKRD26, GRK3, HSD3B7, LMAN1, PGAM2, GFAP, BMP2, POT1, NUMA1, DDX3X, ALG8, LDHA, BRCA1, CXXC5, FLVCR2, FAN1, ITGB2, CLPX, CRLF2, EIF2B4, HGSNAT, PIGC, NOP10
Column: sj-docx-1-tah-10.1177_20406207221134409.docx-0-ABCB6

Genes (93): CDC42BPA, DNAH2, EIF2B5, CSF1R, C3, CLDN16, PGD, CMPK1, ACD, FMO3, EPX, DAXX, ITGB3, FANCL, FBXL5, KIF23, GFI1, CETP, JAK3, ANO6, EPAS1, PLGRKT, PRKAG3, ACVR2A, PKLR, FXN, PCNT, LMBRD1, ALDH4A1, NLRP1, HIF1A, LSG1, NCF1, COX4I2, ATP11C, ETS1, LAMTOR2, GP6, GALC, BMP4, PPARA, MYH9, BRCA2, CARMIL2, DDX41, CFI, LDLR, HPS4, HMOX1, PFKFB1, GBA1, AQP1, IREB2, EGLN2, GYG1, NFKB2, NSD2, AGA, KMT2C, CYC1, MFSD8, NOTCH1, NUP214, PALB2, ALS2, GRN, IL1B, MPP1, AK4, PIGF, HSPA9, FANCA, ARNT2, CYB5A, HAVCR2, HBG2, PSMA3, CTNS, PHKB, CD151, F13A1, BCS1L, BCAM, MMAB, CD55, GM2A, IGH, MCM3AP, DSG1, MAN2B1, MTRR, F7, FGG
Column: sj-docx-1-tah-10.1177_20406207221134409.docx-0-ABCB7

Genes (93): PIGH, PGK1, CYB5B, PHKG1, LDLRAP1, GYPA, ITK, CMPK2, ORAI1, MMACHC, FIP1L1, FANCM, FXYD2, NFKBIA, NSD3, PCSK9, HBS1L, IGLL1, BRCC3, EIF6, CD59, ALDOA, CFB, GP9, BMAL1, F13B, ACKR1, CDH23, NOTCH3, FBXW7, LARS1, NCOR2, AP3B1, F8, PFKFB2, KIRREL3, PRKCD, IRF1, PKM, ERBB3, HYAL1, IL21, HPS5, MCM4, GBE1, ETS2, C4A, AMACR, DGKE, BHLHE41, GSKIP, LUC7L2, NLRP12, GNAS, CSF3R, EPB41, LMF1, DCAF7, MGA, DST, PANK2, AK5, FOXC2, CASP10, CD19, PSMB4, MANBA, AGL, ACVRL1, PPOX, PLP1, CYCS, FANCB, CLDN19, HIF1AN, CTSD, CFP, BMP6, AQP3, HOXA11, CP, MYO5A, DNAJC21, ATP5IF1, JARID2, KMT2D, GFI1B, BCL10, GALE, HAX1, MTTP, MRE11, EGLN3
Column: sj-docx-1-tah-10.1177_20406207221134409.docx-0-ABCC6

Genes (93): NDUFB11, PIGM, MS4A1, ETV6, PHKG2, CASP8, GPAA1, LYRM4, NFS1, NPC1, FOXP3, GGCX, HBA1, DHFR, ARPC1B, ACO1, IKBKB, GALNS, MAP2K1, FYB1, DCLRE1B, LARS2, F2, CTSF, BCL11A, PML, MMADHC, CDKN2A, ARAF, HBZ, FCGR3B, ICAM4, MMUT, PLAT, PGK2, ALDOB, EPB42, HOXA6, KIT, JPH3, APOA1, CD79A, PDE4D, CPN1, AHSP, CLN3, NT5C, GSR, FLI1, F9, AMER1, ADA, GNB1, OS9, HIF3A, CSMD1, GYPC, HPS6, CHD2, ATP6AP1, PSMB6, ERCC4, ISCA1, DTNBP1, CYB5R1, MYSM1, MCM9, PROC, BMPR1A, CYP2A6, BRINP3, EGR2, AKR1D1, CFH, GCK, PFKFB3, ELANE, C5, CD27, LEMD3, MGAT2, FANCC, ITPA, LPIN2, BIRC3, PPP1R17, KNG1, FAS, CNNM2, DNAJC5, NLRP13, IL2RA, PARN
Column: sj-docx-1-tah-10.1177_20406207221134409.docx-0-ABCC8

Genes (93): GCLC, KLF1, GALT, CD79B, MPDU1, CPOX, CUBN, OSTM1, DIAPH1, BCL11B, HPX, HBA2, ACO2, GNE, LYRM7, NAF1, FECH, PPT1, KANSL1, FANCD2, AICDA, AMMECR1, LPL, ITPKC, APOA2, IL2RB, NLRP2, ALDOC, BMPR2, ICOS, NPC2, ELAVL1, HP, HCFC2, F2R, MVK, ATP7B, CDKN2B, MSH2, FTCD, ALAD, EPCAM, FAAP100, MLF1, ARSA, EBF1, DCLRE1C, NEO1, PSMB8, GYS1, G3BP1, ARG1, ERCC6L2, MCOLN1, LBR, EIF2AK4, C9, PIGT, PMM2, KRAS, PDGFA, GSS, BLM, NT5C1A, ADA2, MAP3K4, CD36, EXOC6, BRIP1, PGM1, PAX5, NHEJ1, IKBKG, CYB5R2, CLN5, GHR, PLAU, GPI, PROS1, CST3, HJV, CHEK2, CBFB, FLNA, DNM2, ISCA2, PICALM, CYP2C9, COG1, CFHR1, FASLG, PFKFB4, LIG4
Column: sj-docx-1-tah-10.1177_20406207221134409.docx-0-ABCD1

Genes (93): HBB, HK1, ALG12, COG4, LIPF, MYB, MPI, KRIT1, KAT6B, CEBPA, APOA4, CBL, FTH1, CFHR2, MLH1, PDGFB, PGM3, NT5C2, GDF11, CUX1, ERFE, G6PC1, ADAMTS13, ACP5, PLCG2, EED, GAR1, CYP2E1, BTG1, FANCE, FAAP20, LPP, DNMT3A, PFKL, CD3G, IVD, CTC1, IKZF1, HEPH, KLHDC8B, BOD1L1, MSH6, GSTP1, LYST, CA2, LCK, AMN, GK, GYS2, AIRE, DDIT3, NEU1, ISCU, NHLRC1, CD81, NAGA, CR2, ARSB, CHIC2, HPD, EZH2, FERMT3, BCL2L1, MDM2, NLRP4, PRDX1, NPM1, ARHGAP26, FLT3, CLN6, PIGV, ALAS1, IDH1, EIF2B1, PIEZO1, DIDO1, F2RL2, ENG, CYB5R3, PMS2, PRPF40B, PSMB9, PC, ATR, MAPK1, EPHX2, GNPTAB, HRAS, BLNK, GPIHBP1, IL2RG, OTC, FAT1
Column: sj-docx-1-tah-10.1177_20406207221134409.docx-0-ABCD4

Genes (42): SRSF2, THBD, SALL2, SPINK5, TNFRSF1A, RPS6KA2, SF1, RPS24, PYGM, RAG1, SNRNP200, ZBTB24, SLC48A1, RPL10A, RPS8, SLX4, STAT5B, TBPL1, RPL18, UQCRB, RPS10, RPL32, TTC19, RPL6, STX11, RPL37A, TRADD, RBCK1, USP42, UGT1A1, RPL26, RPS3, RPS17, TERF1, VPS45, SEC23B, RHAG, WT1, SHOC2, SLC34A1, ZSWIM4, SLC19A2
Column: sj-docx-1-tah-10.1177_20406207221134409.docx-1-PSTPIP1

Genes (41): TREM2, THPO, SLC4A1, SPRED1, SF3A1, SLC35A1, RPS6KA3, RPS9, RPL27, VANGL2, TNFSF11, SERPINC1, RPS25, STXBP2, SLC22A17, ZC3H18, VWF, UHRF1, RPS18, STAG1, STEAP3, UQCRC2, TERF2, RPL7, RHCE, SAMD9, XIAP, RAG2, TBXA2R, RBM8A, RPS3A, RPL38, RPL18A, SMAD4, RPL34, RAB27A, RPL11, TTC7A, SNX10, RPS11, SI
Column: sj-docx-1-tah-10.1177_20406207221134409.docx-1-PTEN

Genes (41): TRMU, SPTA1, RPL19, RARA, SLC11A1, TUBB1, RPL12, RPSA, RPS12, UQCRQ, RPL7A, TBXAS1, RPL27A, STIL, RPL39, RAC2, RPS19, SAMD9L, RHD, WAS, UMODL1, SLC5A1, RPL35, RPS4X, SUZ12, RPS6KA4, SERPIND1, SLC25A28, XK, STAG2, TNFSF13B, RECQL4, ZCCHC8, VHL, TINF2, TERF2IP, RPS26, SOS1, SLC35C1, SMARCAL1, SF3B1
Column: sj-docx-1-tah-10.1177_20406207221134409.docx-1-PTPN11

Genes (41): SLC11A2, TP53, TWSG1, SFXN4, UMPS, SPTB, RPL8, RASGRP1, RPL35A, RSL24D1, SMARCD2, SLC7A7, VIPAS39, RFT1, TERT, TMEM165, WDR48, SLC25A37, SOS2, RPL13, STIM1, SAR1B, RPL28, RPL39L, RIT1, SERPINE1, RPS6KA5, TCF3, TAL1, RPS13, RPS27, RPS4Y1, ZFP36L2, RAD21, RPS19BP1, UROD, RPL21, SLC37A4, XPO1, STAT1, TRNT1
Column: sj-docx-1-tah-10.1177_20406207221134409.docx-1-PTPN2

Genes (40): SLC39A14, STAT2, RFWD3, TET2, UROS, SLC25A38, RPL29, SBDS, SLC12A4, RPS4Y2, VKORC1, RASGRP2, UNC13D, RTEL1, SLCO1B1, SGSH, RPS2, RPS6KA6, RPL3L, TCIRG1, U2AF1, STK4, SMC1A, SRC, XRCC2, RPS14, TPI1, RAD50, RPL22, WFS1, SERPINE2, TMPRSS6, RPL36, ZFPM1, RPS27A, RPL9, SOX18, TRPM6, TALDO1, RPL13A
Column: sj-docx-1-tah-10.1177_20406207221134409.docx-1-PTPRC

Genes (41): SLC14A1, SRD5A3, RPS27L, RPLP0, USB1, UNG, RPL14, RUNX1, SERPINF2, RAD51, TRPM7, RPL3, RPL23, TCN2, ZNF197, RPS6KB1, RPS15, YARS2, WIPF1, TAT, VPS13A, SLC29A3, TPM4, SLCO1B3, TNFRSF11A, SH2B3, TF, SOX2, RPL4, ROBO1, RFX5, RPS5, STN1, RPS20, SBF2, U2AF2, SLC40A1, STAT3, SMC3, RASGRP3, RPL36A
Column: sj-docx-1-tah-10.1177_20406207221134409.docx-1-PTPRJ

Genes (40): ZAP70, RPS6, WRAP53, RPS28, RFXANK, RPL36AL, RPL30, TFR2, TPMT, UQCC2, USH2A, SRP54, SCARA5, RPL23A, SLC17A3, ROBO2, RPL15, TSLP, ZNF341, SMIM1, UBA52, SP1, SLC2A1, RB1, VPS13B, RAD51C, STOM, RPLP1, SLFN14, TNFRSF13B, STAT4, RPS6KB2, SH2D1A, SERPING1, RPS21, TECTA, SLC45A2, RPL41, RPS15A, RYR1
Column: sj-docx-1-tah-10.1177_20406207221134409.docx-1-PUS1

Genes (40): ZBTB16, RPS6KA1, SMPD1, STON1, S100A9, SLC17A5, SLC2A2, VPS33B, STAT5A, SCN4A, RPL5, SLC46A1, SLIT1, TPP1, RFXAP, TSR2, UQCC3, UBE2T, ZRSR2, RPS7, RPS29, SH3GL1, RPL17, RPL24, RPS16, TNFRSF13C, RPL31, USP1, RBBP6, SP110, TFRC, RAF1, RPL37, TBCE, SETBP1, RPLP2, RPL10, WRN, SRP72, RPS23
Column: sj-docx-1-tah-10.1177_20406207221134409.docx-1-PYGL

Paper: PMC9619284
